Gene lists read by software from the paper's tables and supplementary files (Rummagene). Names were converted to human gene symbols, whatever the organism studied; row order is not kept.

Genes (11): KIAA1210 BCAM PHKG2 S100B AMH CABYR AGRN DKKL1 MORN2 FGFR1 FATE1
Column: 12864_2020_Article_6767.nxml--Gene
Caption: USA Meanwhile, the PCR was conducted at 95 °C for 5 min, followed by **4**  Primer sequences for qRT-PCR testACTBaFATE1KIAA1210S100BAMHFGFR1DKKL1PHKG2CABYRMORN2BCAMAGRN

Genes (236): CNKSR1 DRC11 PCBP3 SPATA22 TERB1 MEI1 SLC5A1 KIAA0319 SHCBP1L BAZ1A TEX30 HDGFL1 SLC1A1 GSTT4 RBM44 RAB11FIP4 C10orf90 DNAAF6 MCMDC2 PLEKHG4 CMTM2 FAXDC2 IL1R2 ZCWPW1 EAF2 DNAH2 PGK2 LRRC36 SLC4A8 TLE7 TRIM6 SYNGR4 STRA8 PCDHB1 ZPBP2 TNP1 BBOF1 FOXJ1 ART3 CSPG5 LY6E DDTL EPOP SLC35G2 NEK10 SMC1B YBX2 HORMAD2 ZDHHC12 BAIAP2L1 INSL6 TEX14 PPP1R14C PI4KA REC8 RSPH1 IL17RE MATCAP2 DLEC1 DYRK3 DESI1 RPH3A RFK HYLS1 DYDC1 KATNAL2 OSBP2 PROCA1 MOV10L1 DKKL1 HSPA2 DPY19L2 FRAT2 TIMD4 AGTRAP RBM47 RAD21L1 CYB5R1 TRIM32 PGAP6 CCR8 CCN4 PGP COXFA4L3 LYPD4 FHAD1 SEPTIN12 DRC3 H1-6 SPESP1 EFHD1 CDKN2D IL5RA TESMIN UBXN11 MYOZ1 PDHA2 TDRKH SLCO4C1 SLC6A11 PPIL6 CIT SYCE1 TES ANK1 LCA5L MROH8 SPDYA SLCO6A1 ATOSB BSCL2 SV2B SDF2L1 STPG1 SNCB CCDC183 NEBL RPL10L DNASE1L1 SMPD2 M1AP EPOR PIWIL1 TTLL7 ARL4D PLP1 SPECC1 CACNA1S LIMS2 CFAP74 PLD6 KIF6 CEP72 GALNT14 KCTD13 COX6B2 HSPB9 TP53INP2 TMC7 ISYNA1 LPAR2 BOLL ZER1 CENPT KHDRBS3 TMPRSS6 VILL RADIL PHF7 CTCFL KATNB1 DMRTC2 BRDT GK2 BNC1 IRGC DNM3 PDE3B ADAM2 TSNAXIP1 SCN11A CATSPERG MEIOB TEX50 PBX4 HORMAD1 PRADC1 KCTD19 GNAO1 ACACB SLC16A6 GPX4 TRIM55 SYCE2 SLC9A3 GPR160 PAGE4 ACRBP SPATA16 CCDC40 SLC25A31 CFAP43 CCT6B WDR87 GSG1 MEIOC FAM161B DGKA ODF1 DAZL H3-4 ESPN C11orf16 GPC2 IZUMO4 ZMYND10 SMPDL3B DHX32 STAG3 DPEP3 SPATA18 DGKD REEP6 WSCD2 SYCP2 CNTD1 TESC YDJC IL4I1 SLC24A1 FANCI ACBD7 ABCA7 GRM3 KASH5 ZC2HC1C UGT8 PNMA1 GPNMB DPEP1 CEP85 PPFIBP2 ACTL7B PIGH GALE FBXO36 MEDAG CAPN11 AURKC SCD TAL1 LYLDT1 RNF181 DEPDC1B DNAAF1 PHF24
Column: 12864_2020_6767_MOESM1_ESM.xlsx-Table_S1-Gene_name
Caption: In accordance with the growth (Fig. **1**)  Additional file 1: Table S1 (Sheet 1): Information of genes clustered in M1. Table S2 (Sheet 2): Information of genes clustered in M2. Table S3 (Sheet 3): Information of genes clustered in M3. Table S4 (Sheet 4): Information of genes clustered in M4. Table S5 (Sheet 5): Information of genes clustered in M5. Table S6 (Sheet 6): Information of genes clustered in M6. Table S7 (Sheet 7): Information of genes clustered in M7. Table S8 (Sheet 8): Information of genes clustered in M8. Table S9 (Sheet 9): Information of genes clustered in M9. The tables showed the Ensembl ID, name, location and description of the genes

Genes (172): E2F1 PLAC9 BCAS4 EFNA1 CNN1 CYB5A AFAP1L2 EDN1 MYH11 KLC2 SEMA5A GPR55 GABRE CHLSN CERK ARHGAP36 SPHK1 SPTB S100A1 RHOU STK10 TAX1BP3 VSIR PYGL MYO18A YIPF1 CASTOR1 LRATD1 MTHFD1L SMTN CLEC4F IL17RA TERT CAMSAP3 PLPP2 SLC6A20 MYOCD MAP3K6 C1QTNF1 RELB CCDC69 ESRP1 CRTAC1 WNK4 ABHD4 MSRB1 NKIRAS2 KIAA0319L MTHFD2 CACNB3 NOTCH1 NKX3-2 KLHDC8A AGFG2 GATM USP31 RPS6KA2 GLB1 FBLN1 PLTP LRRN4CL APPL2 RTL5 FOXP3 RENBP INTS6L CD9 CAMK1D PTGER3 MARK4 PRRX1 XK CPNE7 RUBCNL FADS6 SLC68A1 MAP1A LMO1 SHTN1 CEP170B TSPO PLAC1 SYNE1 CDH3 MASP1 EPAS1 SERPINA5 TRIM71 CCN2 LRRC14 SLC25A53 DCXR VSTM5 MAP3K5 GRIN3B ADRA2C MTCL1 NDRG4 TCF25 ARF5 ASB13 CMPK2 ALOX15 RGS9BP S100A11 DMRT1 RUNX3 RBM20 SFXN3 CMKLR1 SCARA3 ARL8A CLCN2 CORO2B NDRG1 PAK3 CABP2 SLC22A17 YRDC TGFB1 DIO1 NXNL1 SLC66A3 CPT1A SLC22A23 NOC4L CFD SLAIN1 ASB9 CILP CNTNAP1 IGSF8 TAGLN RBM24 CCDC88C TRPM4 CDKN1A FRMPD3 AGXT WFS1 ACTA2 STC2 RRAS CEACAM16 QSOX1 RAB3A STRA6 ACTG2 CAMKK1 TNFRSF11B GGT7 ADAMTSL2 LRCH4 CCDC106 NKX3-1 CYP27A1 MC1R HEBP2 TRAF3 KCNMA1 FBXO17 TMEM132A PLCD1 KLF9 DHDH PRR15L MFSD2A IL2RB METTL24 SYTL1 MAPK13 SRC
Column: 12864_2020_6767_MOESM1_ESM.xlsx-Table_S2-Gene_name

Genes (158): ATP8A1 CTNS JAG2 ELL2 BLOC1S4 ATP1B2 ANO9 RIMS3 HPCAL4 TMEM130 GSE1 RIPOR3 MC2R MTTP AQP11 AQP8 NANOS3 SLC36A1 TNNT1 ALDH1L2 TJP3 CCDC85B LIPG FAM131B GPM6A TNFRSF9 GLIS1 SYCN CA8 FKBP5 TTYH1 SLC37A4 SLFN14 DOCK6 ECI2 CIDEA DAO ARSA SLCO1A2 PWWP3B SH3BP5 DDAH1 GALK1 ANKRD35 TOX2 SEMA3C GALNT9 SLC25A35 EPN1 PTDSS1 TKTL1 TBC1D10A CGREF1 RGS9 SERPINI2 KCNA4 GLP2R MET FBXL15 ZC3H12D EXO5 LPAR3 SACK1D LAMA3 RADX TMEM26 KLHL26 RAB40B SLC4A5 BEX4 NCKAP5 ATP13A4 ALOX12 RTL9 SV2C KCNJ6 MYB CNPPD1 GPR156 BAHD1 DBH CP TRIM46 C6 MAPKBP1 ARHGAP10 SLC25A2 SLC30A3 GNAZ BTBD18 LAP3 CCN5 ABHD3 MMD FRMPD2 NOCT SLC60A1 REPS2 CTSL RILPL2 MYBL2 NIPAL1 TIAM1 CA5B EYA2 CNIH2 BEND6 S100B BBOX1 CDO1 MBOAT7 KCNS2 CACNA2D3 CRABP1 CARMIL1 PRKCB KDM7A SULF1 H2AC25 OLR1 FBXO31 SEPTIN14 DACT3 NKX6-2 BORCS6 RASL10B HECW1 DMRT3 PTGFR FICD TAC1 SHBG VSIG1 JAKMIP1 NLRP14 TMEM205 MICAL2 HSD17B11 CYP4F8 RNF128 SULT4A1 ZNF536 QSOX2 FLYWCH2 SPOCK1 PISD RNASE12 HK2 WNK3 EFEMP1 CITED1 SLC52A3 CUX2 HTATIP2 CEMIP ABAT PSD4 MEAK7
Column: 12864_2020_6767_MOESM1_ESM.xlsx-Table_S3-Gene_name

Genes (412): CACNA1E SLC47A1 PCOLCE2 PCDH18 AJUBA N4BP2L1 SOX10 SNED1 CCDC125 SEMA6B ACKR5 LOXL4 HSD11B2 RHBG HS3ST2 SLC15A1 SCN2B MORC1 SHMT1 CMBL MCTP1 KCNT2 HMGCS2 MSH6 HBEGF SELENON CRISPLD1 BMP4 NKX2-2 GRM6 TINAGL1 ANTXR1 FILIP1L GALNT13 IL7 LCN8 SYT17 TRPS1 LMX1B ICOS FGFR1 ABHD14A NFASC ZNF365 RGS17 CYP11A1 THRB UCK2 NEFL PLXNB3 GASK1B TMEM63A NRP2 IL33 SLC29A1 ADAMTS17 IL18RAP POFUT4 SLC30A2 CTTNBP2 FKBP7 MYOF NPC1L1 STK38L PAK1 GCNT4 LRP1B SLC4A3 COL11A2 NR1H4 ADGRV1 PLCE1 CD96 NOX4 KRT15 DUSP5 BCHE CERS4 CAMK2N1 MYBPC3 GPAT3 FOXA2 PIWIL4 FGF1 HCN2 SLC7A3 IGFBP3 MYCN ITGA4 IMPDH2 CYP17A1 RAB3B PPP1R13L ABCB4 LIMCH1 NEFM NGF GPRIN3 ITGA2 IGDCC4 PLPPR4 EEF1B2 NALCN CDKN1C SALL1 SEMA6D DCTD ACTN4 NDST4 NXPH2 WFIKKN2 LSAMP RAPSN GAL3ST3 PLAT SPSB1 SCARA5 PLCXD3 CHP2 ACP5 STON2 ESM1 TRIB2 ABCB11 INHBA EPHB2 TIFA DCLK2 SDSL PDZRN4 RGS6 IGFBP7 CLEC3B TTC9 ADGRA3 EVC2 TNMD SNCG KCNA6 ATP6V1C2 TBX2 PTPRJ AGO4 FAM171A2 SOST SOWAHB SCN4A ALPK1 SH2D1A EN1 ZFTA PLA2G1B ZNF546 CREB5 TRAM1L1 HMCN2 PPM1K EMP2 DSEL ZNF599 PLPP7 SLC5A8 LDHD SMOC1 SLC38A3 EDA EPHA3 SYTL5 SLC34A2 FAM78B SLC6A12 LRRN2 KCNK2 CNRIP1 PROCR LRRN3 ATRNL1 NAALADL2 TRIP6 LRFN5 SEMA3E CLDN10 CD4 LHCGR SLC5A7 SKIDA1 HID1 TOX3 INKA1 PLEKHB1 KY UNC45B ATP12A LIMD1 TMEM98 TMEM176A TFAP4 MAN1C1 SNAI2 PRTFDC1 PIMREG CCL25 MALRD1 SOD3 FGL2 SLITRK4 ABR WFDC1 LURAP1 KLKB1 PRSS35 TMEM145 PON3 BACH2 VCAN SCEL ID3 FAM13C TLE2 NTRK1 SHISA3 ZNF84 PITX2 ABCC8 GABRA5 CNN3 FGF12 SLC2A13 ADRA1A TNFSF18 DDIT4L FST NFE2L3 STK32A STMN2 CKAP4 NTN4 MAGEL2 PIK3C2G ZFPM2 FOXO4 AVPR1A FNDC5 EMID1 LRRC17 CDH9 SLC6A3 NOD2 KIRREL1 TRIM2 COL11A1 HOXD3 ANKRD2 CHRNA3 PTH2R ESRRB ADGRB1 BAALC STC1 CASP3 NANOS2 OSR2 ADGRG1 CNMD CRACDL KERA FGF9 DKK3 ANOS1 VEGFD EPHX1 SOX8 MATN2 SEMA6A PTER MMP16 MEGF6 KDELR3 ZFP2 MTURN NOS2 TNNT2 SHOX2 SEPTIN11 PLOD2 SLC9A9 PGR RIN2 CHDH CMYA5 COL4A1 CAVIN2 SELL LRRC55 HEPHL1 ACVRL1 ADGRL2 ANGPTL2 AGTR1 GDNF SBK2 TIMP4 GUCY1A1 ID1 COL24A1 TRIM50 ARHGAP22 PYCR1 SLC16A13 AMH TLL2 COLEC12 SLC46A1 ACSS3 B3GLCT CDH11 KLHDC8B IRX1 PADI1 PRDM14 VDR TET1 ZKSCAN4 BTD NPNT DAB2 C1QTNF2 NRG1 PCDH9 DLK1 FSTL3 CKM RNF24 GHR OXGR1 RAVER2 PXDN PTPN14 TWIST2 CLEC9A WNT6 LTBP3 GRIA1 TMTC1 NUGGC KCNK12 CPS1 PPP1R1A P3H4 COL4A2 PLA2G7 B3GALT1 ASXL3 PRKACB ANKRD65 ALS2CL TSHR PCDH10 TCEA3 ALPK3 LRP3 STAR NRK SLC6A1 MSX1 GABBR2 KLHL29 SLC13A4 LPL PARD3 RASGEF1B MAG DSCAM PABPC5 PLEKHH2 MAPK4 GPX8 PTGS2 PDGFRL ZNF484 LRFN1 ITGA6 P3H3 MYBPC1 MVB12B FAP FOXP2 ANGPT2 COL15A1 OIT3 SHANK1 CGNL1 FKBP10 NPY1R ARHGDIG NXPH1 GLDC DMRTA1 MXRA8 CHRNB4 DUOX1 PCDH17 COL6A6 MYOC LRRC3B GSAP ADAM33 CREB3L2 HHIPL1 MAN1A1 TRPC4 FAM171A1
Column: 12864_2020_6767_MOESM1_ESM.xlsx-Table_S4-Gene_name

Genes (52): SOBP GLT1D1 TULP2 ATF7IP2 CSRP3 SORCS1 ITPRIP PROM1 IQSEC3 GABRB3 CDKN2C TRPM8 CCDC197 YBX3 ZP2 AK1 GAD2 GRIN2A IL36R STAB2 NOL4 RFX6 DZIP1 PTPRQ IRAK1BP1 ALOX12B HDAC9 TENT5C C7orf57 C1orf141 FAIM2 MGAM ROBO3 POU1F1 ANKEF1 PCDHA4 SCUBE1 KCNU1 CCDC160 SOX6 CEP126 TMEM81 SMYD1 ITGA11 MAPT SPZ1 LETM2 MNS1 MAPK10 ABCC11 EEF1A2 CDH20
Column: 12864_2020_6767_MOESM1_ESM.xlsx-Table_S5-Gene_name

Genes (2061): SCRT2 MYORG OSR2 TIPE2 IDNK IL10 RASGEF1B LPCAT1 AHNAK KCNJ8 CNTN2 KLHL29 RABGGTB BCAR3 CXCL9 RPLP2 ST3GAL2 KCNF1 NCK2 STC1 SYT11 PDGFD RSU1 MFHAS1 SMIM10L1 ABCD3 TMC6 ZSWIM5 SLC15A1 STX10 LAMB2 TM4SF18 MVD LURAP1L BASP1 KLRK1 RGS20 SLC38A2 EGR4 MAPKAPK3 SIT1 THRA C1QBP RCL1 ATF3 ERAP1 OGN NAP1L5 ZNF697 CYTH4 PXDN DDR1 FGL1 PRR3 FGD1 CAND2 F2R PTPRC ISG15 SUMF1 AGO4 PIK3C2B CFLAR ZC3H7B CRABP2 CYFIP1 GM2A ATP13A2 NKG7 MLLT3 FAM3A GRB7 MCCD1 CD8A KANK2 CCDC141 RPL18 ACOX3 ZBED3 MTMR11 TMEM79 NAGPA ANKRD6 ACTG1 CDKN1B TRPT1 LRRC58 RPS26 DUSP22 AFF3 RGS14 PNPLA1 VEGFB HOXC4 ST18 PAPSS2 ZEB2 FGR EEF1B2 PLEKHH1 HEPHL1 WNT6 DDX54 CCDC85C MOCOS XAF1 PON3 OBSL1 ZNF41 SFRP2 PLCD3 SEC61A1 PDE4B VKORC1 TPO NAALADL2 TPBG GPR34 ADH5 ITGA6 PDZRN3 HYAL2 STAT5A SLC12A9 GBP5 GNB4 RPLP0 SELENOO TGM2 ADAMTS7 PRELP CBLC GABRG1 TBC1D8 TTL PHB2 KLHL4 SLC7A10 PTGR3 SCARA5 EXPH5 RUSC1 NSDHL RHBDF1 ITM2B ELF4 GBP2 NFATC4 TNIP1 IGF2R SYT13 PBDC1 CD47 COL26A1 PDGFRB GAB2 FLNC FNDC5 VWA8 PRAF2 NHERF2 SYTL4 FURIN FAM114A1 MAP3K21 CD248 WAS SLC43A2 MBTPS2 VWA5A ADAMTS14 SRPK3 DCLK1 MID2 HCST PSMB9 RHBG TMEM54 SLC1A3 RAP1GAP2 LMX1B ZNF593 MAGED1 NT5C1A OTOR GOT2 C1R ZKSCAN1 ARHGAP32 LHCGR CIITA FUCA2 USF2 AKR1A1 WFIKKN1 FGF11 ACTA2 TLR5 ZBTB47 PTH2R IFIT3 NTN3 MARCKS IFFO2 MYH7B NYAP1 PLXNB3 IDUA NLRC5 RND1 FRRS1 KCTD12 COL6A3 PALM3 STEAP3 FOLH1 MAP4K4 SULF2 PTK7 GNB3 CTSS PARP14 ARMCX3 COLGALT2 CDK3 AK5 PPP1R3B NID1 PGGHG SPARC CAPN1 IL23A TVP23A INHBA UROD KCNE4 GRN COL28A1 STAT2 SERPINB1 WFDC1 PRKAG3 ANXA6 ZFPM1 APLP2 KLF3 MSX1 NRK TPM3 PLD4 LEPROT KIF1C SLC25A11 SSR2 CEMIP2 PDIA4 TRIM56 SREBF2 SOD3 P2RX7 USP22 UBA7 CYP1B1 NFKBIA EIF2AK3 ABCC3 LCP2 CNRIP1 MAFK DPAGT1 SALL2 MEX3A SERGEF NINJ1 NCAM1 SMUG1 ERP29 PLSCR3 STAP2 CCL25 SH3BGRL BTG2 SOX8 CHRNB1 HSD11B2 PPM1N RDH8 VIM MBNL2 PGK1 THEM4 MBOAT1 SERPINB9 REP15 CMTM7 OCA2 RIMKLA SLC16A13 ENG TNFRSF1B SAMD12 LMNA IKBKB CREB5 TRIB2 SMAD7 TGFBI TUBB ETHE1 SOX17 PHLDB2 TAPBP CD4 PTPRS FBN3 TMEM43 PAX7 RPS10 RPS6KA1 AXL ZNF423 LCAT CYB561D1 ITGB1BP2 ACTG2 TXNIP OPTC TRIB1 LTBP4 TET1 AMOTL2 GAS7 CD80 FRMD4A MOB3C CAVIN3 BDH2 NSUN6 RAB7B PCDH12 ADAMTS4 IFIH1 COX7A1 TMPRSS4 NCSTN SEMA4F COL6A5 NAGK EGR1 SLC25A6 RNF183 HHIPL1 CPED1 ST3GAL4 ARAP3 P2RY10 SPIN4 NRG1 SLC9A9 ANGPTL3 SH3RF3 ZFHX3 CACNG5 ADRA1B LRRC17 FERMT3 TMEM87B SLC32A1 SLITRK1 CASKIN2 ZDHHC8 FREM3 DNASE1L3 RPS18 PSTPIP1 CHML SPSB1 TMEM229B TCEANC ENOSF1 FBLN5 HSPB1 ADAMTS3 REEP5 PMAIP1 UPRT VSIG4 CRYAB HLA-DOA RDH5 CDK5 RASGRF1 PPP1CB COL4A2 CXCL12 ZNF792 TUBA1A DFFB SLC9A1 MSN CCDC8 GATA3 TRAF5 GRIA3 HFE OLFML1 SLC30A2 P3H2 CIAO1 ADAMTS2 NFIA RHOB ALPL EEF1AKMT4-ECE2 ACSL1 RNF144A MEIS2 C1orf115 MSR1 ABHD14B PARD6G FXYD6 SLC22A3 SMAD6 NUAK1 LRRC3 TACR3 HLX MAGEH1 IGFBP3 DDIT4 PIDD1 TUBA1B FAM3C SLC20A2 CYP11A1 GNE CTSA ZNF449 CERS4 PLAGL1 RALB KCNE5 SEPTIN8 MPND POLR1G LCK BCL2A1 RARRES2 SOX9 SWSAP1 H6PD EPHA1 SLC25A3 PHLDB1 VWA1 NOS3 TST CAPG RHOQ ATP1A2 SVOP ADAMTS9 DTNA FHL2 DEF6 FOS COTL1 IER2 ZNF395 PVR PLVAP CDH7 MAL2 SCN4A LRP4 PHKA1 SKI THBD STARD8 ETS2 RPL15 PUS7 MYADM COL6A6 INSL3 COL4A1 LYPD6B TRIM27 PAPPA HYAL1 ZDHHC9 PENK ARMCX2 HCFC1R1 NIBAN2 CLSTN3 ATXN1 ANGPTL4 ICOS APBB1 FSTL3 LZTS2 LBH SEMA6C THSD4 PPIB ITPRIPL2 TMBIM1 BZW2 PMM1 C1QTNF7 ARHGEF17 STRA6 DCHS1 ACVRL1 CLIC3 CASP8 SLC35H1 SLC44A2 TLR6 CD96 NACC2 PECR PAPSS1 EXOSC5 HPDL FAT1 DHRS12 PLOD1 PMEPA1 IDH2 PHLDA3 ARHGAP23 CD5 GALNT16 CLDN1 LRRN2 EIF4EBP1 AGT RAB44 SCNN1A ST3GAL3 ALS2CL SLC38A11 SERPING1 CHIC1 TMEM65 AGAP3 RBFOX1 CYB561D2 ACCSL SLC7A3 IKBKE SLC7A11 EGFR HES4 SSTR3 GPRIN1 MPEG1 NHLRC1 CPLX2 ANXA4 DGKQ SMS VGLL4 CFL1 HOXD9 LY6E TEAD3 PARM1 MXRA8 KCNQ1 ATP1A1 RIPK4 ST3GAL6 RELB TP53I3 NAIP PHGDH CTDSP1 KIAA1755 TGIF1 SLC12A7 DEF8 ABCD1 COMTD1 PRR15L MVP ARAP1 DEPP1 ABCA9 CCR8 PDGFC RPS3 SPEG SEMA5B CAPN12 ACP5 SLC19A1 IL6R ZNF185 PML ACHE ZHX2 ASMTL COLQ NCS1 RTL1 SAMD9 AMH ARNT2 ARAF AKR7L ANO8 ASAH1 FOXA2 UGGT1 OLFM2 ERAP2 HLA-DMA LRPAP1 EPM2A KCTD15 SMAD3 ABRACL SYNE2 PAFAH2 RGS19 PCDH18 DHRS3 LRRC75A VASH1 FOXO6 LOXL4 CDK18 COL24A1 ITGA2 TIMP3 HLA-DRA RASSF4 NPC2 IRAG1 TNNI3 TCN2 SEPTIN9 CCNQ PON2 HEXIM1 PALD1 TRAF1 IL10RA ATG4A PRR35 NUDT22 PLA2R1 TRAF4 CAPN3 CTPS2 FKBP15 COLGALT1 GAMT ZNF268 TMEM266 EPHA2 FAM110C CC2D2A PTPN6 RNF213 STK32A DAB2IP BTK FES IL15 IMPDH1 NLRC3 CABP4 GTF2IRD1 PPP1R13L METTL1 MYL9 PTRH1 FAM234B RAVER2 THBS2 MAP4K1 MPST LUM CA10 EVC AKAP5 CD9 STEAP2 RBPMS EMILIN1 RPL21 LPXN PHETA1 CWH43 NAPRT AIG1 EMX2 VEGFD WDR46 KCNIP1 NAB2 IFIT1 NAGLU TMEM154 ADAMTS5 CLEC9A SYN1 ZBTB20 ANOS1 PRMT2IP CSF1R LRRC8E CAMK2B PDGFRA TSKU MYC KLF8 H2BC21 PGR NME3 RNASE4 S100A14 KIF26B DENND1C COL4A4 GNG12 SDF4 F11R TRIP6 ZFP36 GPC1 PFKL HPS6 ITPKB LRP1 CCDC22 GLTP ZC3HAV1 MYLK AHCY PRF1 PAXX NUCB1 FBN1 CA3 EMP2 LRP8 TRIM8 FZD1 FAH RIGI XYLT1 CRTAM NQO1 ZNF81 SELL PXN MAGED2 SLC5A10 BGN ADGRG5 FAM50A MST1 TMED3 SLC35A2 RNF112 ST6GALNAC4 LTBP1 NEK8 TCIRG1 SYTL2 FERMT1 SRGAP1 KCNMA1 GNA14 DNAJC6 SHMT2 SLC38A12 BMP1 FGD2 MTFP1 FLT3LG SLC25A23 GGT5 GRIN2C SCARF2 IFI44 KCNJ4 INAFM1 RCN3 TMEM91 SRXN1 LPIN3 CD22 CARD6 SLC2A10 ZNF362 GATA6 MMP28 CRTAP PQBP1 CREB3L2 CCDC80 P3H4 ETNK2 TGFB1I1 MPP1 PABIR2 STAT3 RIN3 MAGEE2 PTPN14 S100A10 RAB34 MFAP4 DPYD NFIX PRTFDC1 RINL DCLK2 NLRX1 KIF12 UNC5B KAZN SPOCK2 SLC39A1 NKRF CSF2RB FNDC10 ANKRD16 S100A16 CHRD EDA MAPK4 MSS51 HPCAL1 LYN GNAQ RASSF2 RHOJ GUCD1 EDNRA SGCD IL18 PGAM1 SGSH PROSER2 SPARCL1 FMO5 COBLL1 ASIC4 NFKB1 FOXS1 SCNN1G FKBP10 CUTA PLD1 NAP1L2 F10 MMP2 DOK1 LOXL3 IRAG2 CAPS ZC4H2 MMP16 CMBL TRIM3 CSDC2 PSAPL1 LRRK1 GSTK1 EHD2 FHOD1 PYCARD ADGRA2 JUNB NFASC VIL1 CELF2 SHROOM2 DRP2 HTRA1 CNOT12 EML1 SLC38A3 SPATS2L PBX1 ADPRH ITGA7 VAMP8 TMEM35A CIB2 IGSF9B CTBP1 ARL10 SLC2A6 CD274 FAHD2A FZD6 PALMD CHM RHOC SYNE3 GGCX REM1 TTC9 H1-0 PSAT1 CLEC4F FAM234A ENPP5 CNMD SFXN5 SHC1 LDOC1 SCIN PSMD10 SLC7A4 KLHL40 ZFP2 MMP23B SLC35F2 CPD ESR2 EEF1AKMT3 AOAH SIGLEC1 RAP2B EXTL1 LARGE1 CSPG4 MGLL PPP2R5B PDZD2 CHST7 BACE2 KCNMB4 SLC8A1 TARS1 APH1A RASL11B ZFP36L1 PRRC2B BIN1 DUSP8 OSBPL6 ADAMTS12 MC4R C1QB POFUT1 TM4SF1 ASL LFNG SLC38A10 CDON CX3CR1 NEFL POGLUT3 SLCO2B1 LRRC74B TLE6 MEGF10 UBE2QL1 L1CAM NECTIN4 NAP1L3 FBXO48 GSTM3 MYBPH CALHM2 COL6A2 TAGLN CD2 SCRN1 COPZ2 SEMA5A AGTR1 LASP1 PDGFA TRIM25 EMP3 SH2D1B ZDHHC15 PYROXD2 ADCY5 TMEM184B ANGPT4 PLA2G4A ITGB2 PIGT KLF7 FUCA1 CACNA1G EMILIN3 ZNF189 FMNL2 PKDCC KLF6 MVB12A SLC8B1 AFF2 SH3TC2 CYB5R3 FAM180A P2RY6 CRACDL ENC1 GBGT1 TKT GFRA1 RORA LMF2 CALCRL APP PRDM11 TBX3 TYK2 TMEM156 PDCD1LG2 FADD ARSG CHAC1 SLC50A1 AHCYL1 ARID5A DENND2B PAX8 PGLS PLEK2 GLMP FZD8 P4HB PLCH2 TRIM62 ZNF316 LIX1L SLC47A2 FHL3 POFUT3 LIMA1 PLXND1 DCLRE1A MRC2 FEZ1 CHST15 TIMP1 TLR7 CALD1 MYBPC2 FCER2 RBMS3 ERP27 HSP90AB1 GORAB CNN3 CLEC3B SCN2B GLRX5 RAMP1 CALB1 HEBP1 RNASEL PCDHGC4 MID1IP1 RBCK1 SLC25A34 BTN2A2 PTGES LRRTM4 STMP1 SAT1 CSF1 SNTB1 MAS1 BOC VPS13C NFIB SLC25A42 MAN2B1 NADSYN1 GPR83 ITGBL1 IL12RB1 CALML4 KLHL15 S100A13 CSKMT GPX1 TSPAN18 RNPEPL1 SASH3 PSME2 WDR81 ANKRD33B IRF9 SCG2 ARHGEF9 TAMALIN THSD1 GYS1 DCTPP1 CAMK1 SPNS1 GNG2 CNP S1PR3 BEX5 LGALS4 SPRY4 HAUS7 NUCB2 QPRT NHLRC2 CD93 GDF2 NOX4 REL EFNB1 RHOF TLL2 PCP4L1 SLC27A1 CTPS1 TFPI2 APEX2 TRPV3 CD3D MDH2 CUL7 GATA4 ITGAL BCL2L2 IL2RB FGFR2 OGFOD3 FLRT1 TRANK1 LPAR6 MX1 CACFD1 NID2 RHBDF2 LSR NALCN PCYOX1 BCAM IGF2 DPYSL2 ZNF358 PGAP3 GPR174 ANGPTL2 NAA10 FGF12 B3GALT5 RAI1 SMPD1 UGDH ALDH1A1 IFI44L CASK ADAR CADM4 SSR4 TMEM176A MXRA5 PEX5L ZNF831 CRYBB1 TMEM114 PLEKHF1 PLA2G5 TMEM109 ARHGAP4 SHISA3 SLC16A12 PDLIM3 ZNF84 PRSS53 HRC SEMA3D CLN6 PARVG POSTN HID1 TACC2 RPL37 KLF10 IMPG2 KIRREL1 SLC35D4 HTR2B ARMCX1 PDXP ARHGEF19 DHX58 SH2D2A PSME1 TMEM98 CDK14 TRIM21 SLC6A5 PLD3 HYAL3 RRAGB WDR86 HSPB8 RIPOR1 PATJ TAP1 COL5A2 CERCAM ZNF865 TET3 LIMCH1 ILDR1 MAP7D2 ZNF333 TPM4 MAN1C1 NPBWR2 TSC22D3 OSBPL3 SLC38A1 TNFRSF12A ZNF219 RAB33B LGALS1 SMTN C1QA ARFIP2 DNASE2 ZNF579 SLC12A8 PLOD2 LEAP2 R3HDM4 P3H3 GPX8 SEMA3B C7 C1QTNF6 CTSH JAK3 NFIC C4orf54 SLAMF7 CEBPB AMPD3 NHSL1 CDC42SE1 DTX4 TRIM10 NRBP2 ZNF710 KDM5C ITGB1 MSC RNF135 RCAN1 EMID1 APOE MFGE8 ARSB EVA1B OLFML3 GFI1 GLDN ADGRV1 FCGRT PTCH1 BLVRB FGF1 TXNDC5 LHPP USH1C IGF1 SCPEP1 APCDD1L LURAP1 ENPP6 EHD4 PTAFR MIF NXPH1 LRRC4C FSHR LTBP3 ANKMY2 PMP22 PIGS TMEM164 NPAS3 EFEMP2 BHLHE40 FAM43A PLEKHB1 MAP3K8 RPL26 ZNF524 IRF3 PTPRR CSF2RA ADAM15 UBR2 ZC3H12A RPS16 PBXIP1 SLC16A5 GCAT VASN B3GNT5 TAPBPL STAR FKBP9 TMEM63B CLIC4 FAP GZMA FOXN3 INKA2 ASIC3 NTRK3 DCN ZSWIM9 NDST1 MAGEL2 BCDIN3D HM13 HLA-DRB3 GALNT2 MAP3K1 SGSM1 SLC16A9 MYO1D UROC1 SACK1C SPON2 CTSO HCK CYP2W1 SMOX SUCNR1 SELENOM HS6ST1 SEPTIN11 CITED4 TPGS1 ARHGDIA GNPTAB RPSA ENOX2 MEGF6 ZBTB7C ADAMTS18 CYBA TSHZ2 TXK PIK3CG ANKRD2 NFE2L3 VASP LAMC3 PROS1 GPR82 SLC38A5 LTBR LCP1 TBX21 QDPR LAMB1 MEF2B TNFSF8 ZNF503 COL15A1 ST14 HDAC7 CXCR6 SEMA6D DECR2 GLI2 EZR SH3PXD2A GOLM1 ARSD CNTN1 HNMT ARSL LRRN3 IGFBP6 MMP15 SALL1 TEK A1BG MERTK RET LAS1L MAOB RPS9 TNFAIP3 FLOT2 CBX6 RAB3D SDC2 MYRF NNAT ITGB8 FZD7 FGFR1 DZIP1L BCL9L DAB2 MEOX1 ZBTB46 C1orf216 PYCR3 ISLR LGALS3BP RAB37 G6PD LRIG3 FAM120C FILIP1L TMEM119 THUMPD2 ICAM1 FOXP3 ATP2B1 PIEZO1 B3GALT1 FAM181B DUOX1 ROR1 GSTA4 MR1 RMND1 PDLIM4 ABI3BP BMF ERBB2 ZC3HAV1L NOTCH2 MECR NT5E DHRS9 STAT6 SELENBP1 NEIL1 TBX5 GADD45G ANKRD23 SDS EPHB2 PLA2G1B HEYL WFDC2 FREM1 CLEC4G MYOF GSTZ1 IGFBP7 IL17RB SHISA5 ITM2C PCYOX1L BACE1 IFI30 DUSP23 S1PR2 IFNGR2 SPON1 CAVIN1 ARPC1B PLEKHG1 HELB LAG3 SLITRK4 DUSP9 ASIC1 MID1 SLC25A14 ANTXR2 TRAM1L1 SHLD1 GAS1 HSD17B10 LZTS3 SCP2 SLC66A1 FOXJ2 HACL2 TMLHE RASSF9 SWAP70 REXO2 REPIN1 THNSL2 MFSD6 CHPF SMARCD3 CD53 TRIM4 SPRYD4 CARD10 PROKR1 OIT3 NDN OAF CDR2L NXPH3 FCER1G TSC22D4 FKRP MDK ACAT1 STON2 DSE HYI GPR152 MAF FGF14 IFI35 C1QC FYB1 ABTB2 AOX1 NUMBL TANC2 ADAM12 PARVA FBXL4 GPM6B KLHL21 DHRSX TP53 NLN TET2 ATP1B1 IDO1 PTCH2 LDAH FADS1 RBMS2 PEPD MYO1G C3AR1 CILK1 CTSK SMO PPP2R2C SPI1 GPR137B SPPL2A DTX1 AGRN TBC1D16 NFE2L2 PJA1 TSPAN9 RAB15 RLIM RPS20 CST7 CLSTN1 AMDHD1 CAPN5 TFE3 OSR1 PRX GTPBP6 RORC RITA1 CNKSR2 FNBP1 NCKAP5L UNC93B1 DNASE1L1 DACT1 ZNF575 CDX2 PPM1K PRPS2 LDLR GPR173 LAPTM5 EVI2B ANKRD29 MRGPRF RRAD RPS5 VAT1 ECE1 DELE1 MARVELD1 CHSY1 IGF1R METAP1D SEMA3F CD3G CD74 ITGB5 CTSW ATP8B2 CORO1B CD84 DPY19L3 ARRDC3 HTATSF1 TNKS2 CARD11 SERPINH1 DSG2 PRKAR2B RNF175 SRPX2 SCAMP5 NONO WASHC5 NLGN2 TRIM38 SLC29A1 MAGT1 HIC1 CYGB ZBTB22 BAAT IMP3 APBB1IP ARL4C TNFRSF19 PIP4K2A NR3C1 HSPA12A USHBP1 TMEM176B RARA TMEM161A APOOL NOXA1 DAG1 HOMER2 CLCA2 MB NBDY TMEM200A MMP24 CNN1 H2AC21 NRSN2 DOK5 CHI3L1 FARP1 UBALD1 FBXL7 DKK1 RSAD2 TCF21 LDLRAD3 ROM1 ROBO4 ITK MYCN ZFAND5 ZYX PLAC9 EVC2 KDELR1 TANC1 NT5DC2 RACK1 ANO6 RPL27 CD276 RNF13 ADCY7 ATG16L2 OCIAD2 CAPN2 GPR143 LAMA2 PRKRA HIF3A MAP3K20 PRKD2 HSPB6 ANGPTL5 PXDC1 ARRB1 JUP HOGA1 COL14A1 DIRAS1 EMP1 PYCR1 KLHL33 DHH GSDMD RAC2 STAT1 CUEDC1 MYOM2 SLC29A4 ADCY3 PTGDR TRPV2 ACSL4 GBA1 ADORA1 DEPTOR CCDC120 PLXNA2 SCARB1 RGS10 NGEF CPXM1 PLOD3 PTGFRN PRSS35 CEACAM16 IFIT5 COMMD4 SCAMP4 CLEC12A NIBAN3 PLXDC2 IL27RA SDF2 TRPS1 INHA TGFB2 RPL17-C18orf32 MME VAMP5 LRRC24 IKBKG ACAP3 OPHN1 ASAP3 MORF4L2 PPIC ZMAT3 SERTAD1 ANKRD10 RPL34 SARM1 NTRK2 MYO9B TIFA RPL32 OLFML2A ZNF282 CKMT2 KCNK6 TLR10 TEAD1 CSRP1 ACSF2 PI15 MDFIC IFI6 FOXP4 TMEM120B CLDN15 FXN ADAM11 IL1RN SFXN2 GREM1 TCEA3 PAM FAM120A BATF2 NRROS HCLS1 HDHD3 COMT GLA FOXO3 TMTC1 ANKRD13D PLAT HMCN1 CLMP KCNK3 WHAMM PPP1R1A SMIM1 DNAJC22 SLAMF8 PTPRM METRNL MACROH2A2 TNS3 ANKRD65 RGN LRP3 SOX4 SLC6A18 ST3GAL5 PADI1 VCL HSD3B7 PLXNB1 ARHGAP17 CLEC4A PPFIA4 LSS GHDC TMEM71 SHMT1 KANK4 SBK3 DSC3 ENPEP GRTP1 TBX2 HES1 SLC35F6 TDRD10 ARHGEF15 DSC2 NCKAP1L MSI1 SFXN1 FEZ2 KLF13 STARD5 PSMB8 MAMDC4 TRPM2 NR1I3 ENPP1 FSCN1 CYBB OAS1 TWF2 ORAI1 DDR2 ZFPM2 CXorf38 IGDCC4 RBM43 MYD88 IFNK B3GALT6 PNPO PRSS23 EFNA4 FUT4 PLIN2 TULP1 CXCL10 SNAI2 DIPK2B EPHB3 SARDH HR PPP1R18 SHF NOS2 ZNF704 P4HA2 MAN1A1 ADD2 TEP1 ZNF365 PEX2 NEDD9 MIDEAS INPP5D RHOH GLG1 RPS6KL1 PABPC5 GPRIN3 HERC6 MGAT5 GRIP2 PGAP4 SPTLC3 NMB TOMM40L LTB SACK1G SP110 TIRAP PTK2B SPNS3 NANS JAML ABI3 TNFSF10 C2CD2L CRISPLD2 PIK3AP1 CD226 RBM41 CD81 FLNA CLIC1 ZNF699 CTSB RGS16 OGT HOXD3 SYNPO HS3ST2 SCRN2 TSPAN11 DES ILDR2 ADGRE5 ZC3H12B SERPINB8 PHLDA1 TIMP2 SLFN11 KCTD16 ZNF234 GPC3 HSPG2 TMEM235 ERGIC1 FASN TFEC TOX VOPP1 IRX3 HMOX1 HSD17B1 MEIS3 ALPK1 EIF4E3 ITPR2 ACTB CFD ZNF383 VANGL1 CRLF2 PLAC8 RPS6KB2 PCDH7 SHE TFAP2E TTPAL JDP2 MAP3K9 FLRT2 CCL8 KLHL23 CTSC SETBP1 TMTC4 KCP TENM1 HTRA3 EIF2AK2 PGD FHOD3 HVCN1 MYH9 ABCB10 HAND2 RHPN2 CHST2 LONRF3 KLF16 UST PTX3 ARHGEF40 IGFBP5 FGFR3 RAB9A PLXDC1 CFP RCBTB2 KLF12 IRF5 PARD3B NKX2-2 COL5A3 NR5A1 ACTN4 C1QTNF1 UBE2L6 MYO1F ZFP30 PRAM1 CYP2S1 WNT5A GCA SNAPC4 FLNB CAMKK2 RIN2 CASP3 IFIT2 IRF1 SMIM19 MX2 CCDC102A FBLIM1 C1orf198 SH2D1A GASK1B HGFAC LMO4 BAMBI NIBAN1 RASAL3 ARHGEF1 PTPRJ FNDC3B RAPSN UCHL1 RAMP2 TCEAL1 RAB39A UGCG CD44 ID3 LPAR4 SLC1A6 PALM2AKAP2 ADM POGLUT2 CAP2 SH3PXD2B TMEM198 HOXD4 LRRC38 JUN KSR1 GJA4 CD1D HEPH TOX3 HILPDA GPR153 HPRT1 TCAF1 IRGQ SLC35E4 C1S SSPN TRIM2 SLC17A9 SELENON COL13A1 C16orf89 MT-ND5 PRKACB INSR SUV39H1 ANTXR1
Column: 12864_2020_6767_MOESM1_ESM.xlsx-Table_S7-Gene_name

Genes (116): AFF1 OLR1 MAP3K6 CYP26B1 SLC25A4 QSOX1 NKX3-1 SLC68A1 ARMH4 TSPO MC1R PLPP2 PLTP CLCN4 MSRB1 CNDP2 SCARA3 ARAP2 CPNE7 MYOCD SYTL1 MATN4 HEBP2 CCDC69 CHLSN RTL5 DIO1 PCSK1N CITED1 SEMA4B IGSF8 TMEM132A CPT1A MTHFD1L ASIC2 ALOX15 CMKLR1 EPHX2 SLC25A53 MBNL3 TRPM4 ATP6AP1 TAB3 AIFM1 PRICKLE3 TAX1BP3 GASK1A WDR72 ANKRD35 GPD1 ATP7B SLC66A3 FRMPD1 SPNS2 MLXIPL MYO7A SND1 MYMK IL17RA ZBTB7B MOV10 C2 MED25 SERPINA5 SHTN1 STK10 ARF5 GGT7 PSAP RNF128 YIPF1 ABHD11 GSDME DHDH CRTAC1 S100A11 SMARCA1 BCAP31 WNK4 CABP2 SPTB PEX5 CA8 CYP27A1 CST3 NOTCH1 CORO2B RPS6KA2 MYLIP EPN3 CACNB3 MTCL1 SLC4A5 JCAD IDH3A ARHGAP36 GYG1 GLP2R TGFB1 SPHK1 GNAT1 ADAMTSL2 NXNL1 GABRE ITPRID2 LMO1 RRAS EDN1 RBM3 S100A1 RAPGEF3 ELOVL1 VSIR TM7SF2 UXT MAP1B
Column: 12864_2020_6767_MOESM1_ESM.xlsx-Table_S8-Gene_name

Genes (32): IL1R1 RSPO3 RAB25 EFNB2 CAPN6 WWC1 SLC44A3 POU3F3 TRPV6 ALDOB IRS4 ADAMTS1 HOXB9 HOXB8 ELF3 IGSF10 CDH1 ADCY8 STEAP4 VIPR2 HOXA5 ABCG1 FZD10 HOXB6 APCDD1 HOXA2 MEIS1 NR2F1 CLDN2 CCDC198 PIGR SPINT1
Column: 12864_2020_6767_MOESM1_ESM.xlsx-Table_S9-Gene_name

Paper: PMC7249689
